Gene lists read by software from the paper's tables and supplementary files (Rummagene). Names were converted to human gene symbols, whatever the organism studied; row order is not kept.

Genes (29): CENPB, CREB3, E2F7, E2F8, EHF, ESR1, ESR2, GATA2, GATA3, GCM1, GCM2, HINFP, MAFF, MAFK, MGA, MYF6, NFATC2, NHLH1, PRDM1, RARA, RFX5, RORA, SPI1, SPIC, TCF3, TP53, TP63, XBP1, YY1
Column: oncotarget-08-19172-s009.doc-0-TRANSCRIPTION_FACTORS_ON_miR-196a_PROMOTER

Paper: PMC5386676
